Paper: PMC6469204
Gene lists read by software from the paper's tables and supplementary files (Rummagene). Names were converted to human gene symbols, whatever the organism studied; row order is not kept.

Column: 12885_2019_5572_MOESM1_ESM.xlsx-oncogene-A1CF
Caption: the recent version of all human SNP data from NCBI dbSNP (http://www.ncbi.nlm.nih.gov/SNP/) (Version: Build **1**)  Table S1. List of 719 human cancer-related genes. (XLSX 18 kb)
Genes (711): ABI1, ABL1, ABL2, ACKR3, ACSL3, ACSL6, ACVR1, ACVR2A, AFDN, AFF1, AFF3, AFF4, AKAP9, AKT1, AKT2, AKT3, ALDH2, ALK, AMER1, ANK1, APC, APOBEC3B, AR, ARAF, ARHGAP26, ARHGAP5, ARHGEF10, ARHGEF10L, ARHGEF12, ARID1A, ARID1B, ARID2, ARNT, ASPSCR1, ASXL1, ASXL2, ATF1, ATIC, ATM, ATP1A1, ATP2B3, ATR, ATRX, AXIN1, AXIN2, B2M, BAP1, BARD1, BAX, BAZ1A, BCL10, BCL11A, BCL11B, BCL2, BCL2L12, BCL3, BCL6, BCL7A, BCL9, BCL9L, BCLAF1, BCOR, BCORL1, BCR, BIRC3, BIRC6, BLM, BMP5, BMPR1A, BRAF, BRCA1, BRCA2, BRD3, BRD4, BRIP1, BTG1, BTK, BUB1B, CACNA1D, CALR, CAMTA1, CANT1, CARD11, CARS1, CASP3, CASP8, CASP9, CBFA2T3, CBFB, CBL, CBLB, CBLC, CCDC6, CCNB1IP1, CCNC, CCND1, CCND2, CCND3, CCNE1, CCR4, CCR7, CD209, CD274, CD28, CD74, CD79A, CD79B, CDC73, CDH1, CDH10, CDH11, CDH17, CDK12, CDK4, CDK6, CDKN1A, CDKN1B, CDKN2A, CDKN2C, CDX2, CEBPA, CEP43, CEP89, CHCHD7, CHD2, CHD4, CHEK2, CHIC2, CHST11, CIC, CIITA, CLIP1, CLP1, CLTC, CLTCL1, CNBD1, CNBP, CNOT3, CNTNAP2, CNTRL, COL1A1, COL2A1, COL3A1, COX6C, CPEB3, CREB1, CREB3L1, CREB3L2, CREBBP, CRLF2, CRNKL1, CRTC1, CRTC3, CSF1R, CSF3R, CSMD3, CTCF, CTNNA2, CTNNB1, CTNND1, CTNND2, CUL3, CUX1, CXCR4, CYLD, CYP2C8, CYSLTR2, DAXX, DCAF12L2, DCC, DCTN1, DDB2, DDIT3, DDR2, DDX10, DDX3X, DDX5, DDX6, DEK, DGCR8, DICER1, DNAJB1, DNM2, DNMT3A, DROSHA, EBF1, ECT2L, EED, EGFR, EIF1AX, EIF3E, EIF4A2, ELF3, ELF4, ELK4, ELL, ELN, EML4, EP300, EPAS1, EPHA3, EPHA7, EPS15, ERBB2, ERBB3, ERBB4, ERC1, ERCC2, ERCC3, ERCC4, ERCC5, ERG, ESR1, ETNK1, ETV1, ETV4, ETV5, ETV6, EWSR1, EXT1, EXT2, EZH2, EZR, FAM131B, FAM135B, FAM47C, FANCA, FANCC, FANCD2, FANCE, FANCF, FANCG, FAS, FAT1, FAT3, FAT4, FBLN2, FBXO11, FBXW7, FCGR2B, FCRL4, FEN1, FES, FEV, FGFR1, FGFR2, FGFR3, FGFR4, FH, FHIT, FIP1L1, FKBP9, FLCN, FLI1, FLNA, FLT3, FLT4, FNBP1, FOXA1, FOXL2, FOXO1, FOXO3, FOXO4, FOXP1, FOXR1, FSTL3, FUBP1, FUS, GAS7, GATA1, GATA2, GATA3, GLI1, GMPS, GNA11, GNAQ, GNAS, GOLGA5, GOPC, GPC3, GPC5, GPHN, GRIN2A, GRM3, H3-3A, H3-3B, H3C2, H4C9, HERPUD1, HEY1, HIF1A, HIP1, HLA-A, HLF, HMGA1, HMGA2, HNF1A, HNRNPA2B1, HOOK3, HOXA11, HOXA13, HOXA9, HOXC11, HOXC13, HOXD11, HOXD13, HRAS, HSP90AA1, HSP90AB1, ID3, IDH1, IDH2, IGF2BP2, IGH, IGK, IGL, IKBKB, IKZF1, IL2, IL21R, IL6ST, IL7R, IRF4, IRS4, ISX, ITGAV, ITK, JAK1, JAK2, JAK3, JAZF1, JUN, KAT6A, KAT6B, KAT7, KCNJ5, KDM5A, KDM5C, KDM6A, KDR, KDSR, KEAP1, KIAA1549, KIF5B, KIT, KLF4, KLF6, KLK2, KMT2A, KMT2C, KMT2D, KNL1, KNSTRN, KRAS, KTN1, LARP4B, LASP1, LCK, LCP1, LEF1, LEPROTL1, LHFPL6, LIFR, LMNA, LMO1, LMO2, LPP, LRIG3, LRP1B, LSM14A, LYL1, LZTR1, MAF, MAFB, MALT1, MAML2, MAP2K1, MAP2K2, MAP2K4, MAP3K1, MAP3K13, MAPK1, MAX, MB21D2, MDM2, MDM4, MECOM, MED12, MEN1, MET, MGMT, MITF, MLF1, MLH1, MLLT1, MLLT10, MLLT11, MLLT3, MLLT6, MN1, MNX1, MPL, MRTFA, MSH2, MSH6, MSI2, MSN, MTCP1, MTOR, MUC1, MUC16, MUC4, MUTYH, MYB, MYC, MYCL, MYCN, MYD88, MYH11, MYH9, MYO5A, MYOD1, N4BP2, NAB2, NACA, NBEA, NBN, NCKIPSD, NCOA1, NCOA2, NCOA4, NCOR1, NCOR2, NDRG1, NF1, NF2, NFATC2, NFE2L2, NFIB, NFKB2, NFKBIE, NIN, NKX2-1, NONO, NOTCH1, NOTCH2, NPM1, NR4A3, NRAS, NRG1, NSD1, NSD2, NSD3, NT5C2, NTHL1, NTRK1, NTRK3, NUMA1, NUP214, NUP98, NUTM1, NUTM2A, NUTM2B, OLIG2, OMD, P2RY8, PABPC1, PAFAH1B2, PALB2, PATZ1, PAX3, PAX5, PAX7, PAX8, PBRM1, PBX1, PCBP1, PCM1, PDCD1LG2, PDE4DIP, PDGFB, PDGFRA, PDGFRB, PER1, PHF6, PHOX2B, PICALM, PIERCE2, PIK3CA, PIK3CB, PIK3R1, PIM1, PLAG1, PLCG1, PML, PMS1, PMS2, POLD1, POLE, POLG, POLQ, POT1, POU2AF1, POU5F1, PPARG, PPFIBP1, PPM1D, PPP2R1A, PPP6C, PRCC, PRDM1, PRDM16, PRDM2, PREX2, PRF1, PRKACA, PRKAR1A, PRKCB, PRPF40B, PRRX1, PSIP1, PTCH1, PTEN, PTK6, PTPN11, PTPN13, PTPN6, PTPRB, PTPRC, PTPRD, PTPRK, PTPRT, PWWP2A, QKI, RABEP1, RAC1, RAD17, RAD21, RAD51B, RAF1, RALGDS, RANBP2, RAP1GDS1, RARA, RB1, RBM10, RBM15, RECQL4, REL, RET, RFWD3, RGPD3, RGS7, RHOA, RHOH, RMI2, RNF213, RNF43, ROBO2, ROS1, RPL10, RPL22, RPL5, RPN1, RSPO2, RSPO3, RUNX1, RUNX1T1, S100A7, SALL4, SBDS, SDC4, SDHA, SDHAF2, SDHB, SDHC, SDHD, SET, SETBP1, SETD1B, SETD2, SF3B1, SFPQ, SFRP4, SGK1, SH2B3, SH3GL1, SHTN1, SIRPA, SIX1, SIX2, SKI, SLC34A2, SLC45A3, SMAD2, SMAD3, SMAD4, SMARCA4, SMARCB1, SMARCD1, SMARCE1, SMC1A, SMO, SND1, SNX29, SOCS1, SOX2, SOX21, SPECC1, SPEN, SPOP, SRC, SRGAP3, SRSF2, SRSF3, SS18, SS18L1, SSX1, SSX2, SSX4, STAG1, STAG2, STAT3, STAT5B, STAT6, STIL, STK11, STRN, SUFU, SUZ12, SYK, TAF15, TAL1, TAL2, TBL1XR1, TBX3, TCEA1, TCF12, TCF3, TCF7L2, TCL1A, TEC, TENT5C, TERT, TET1, TET2, TFE3, TFEB, TFG, TFPT, TFRC, TGFBR2, THRAP3, TLX1, TLX3, TMEM127, TMPRSS2, TNC, TNFAIP3, TNFRSF14, TNFRSF17, TOP1, TP53, TP63, TPM3, TPM4, TPR, TRA, TRAF7, TRB, TRD, TRIM24, TRIM27, TRIM33, TRIP11, TRRAP, TSC1, TSC2, TSHR, U2AF1, UBR5, USP44, USP6, USP8, VAV1, VHL, VTI1A, WAS, WDCP, WIF1, WNK2, WRN, WT1, WWTR1, XPA, XPC, XPO1, YWHAE, ZBTB16, ZCCHC8, ZEB1, ZFHX3, ZMYM2, ZMYM3, ZNF331, ZNF384, ZNF429, ZNF479, ZNF521, ZNRF3, ZRSR2
